Gene lists read by software from the paper's tables and supplementary files (Rummagene). Names were converted to human gene symbols, whatever the organism studied; row order is not kept.

Genes (48): ACVR1, ALK, AURKA, CAMK1D, CDKL1, CILK1, CLK1, CLK2, CSNK2A2, DAPK2, DCLK2, DCLK3, DDR1, ERN1, IRAK4, MAP2K2, MAP2K3, MAPK14, MAPK7, MAPKAPK5, MARK1, MARK2, MARK3, MAST1, MKNK2, MUSK, MYLK, NIM1K, OXSR1, PAK1, PAK2, PAK5, PKN2, PLK2, PRKACA, PRKCD, PRKCI, PRP4K, PTK2, ROCK2, ROS1, RPS6KA3, SGK3, SLK, STK38L, TLK1, TTK, ZAP70
Column: 41598_2021_92903_MOESM2_ESM.xlsx-S1g_Aurora-A_kinase-Unnamed_5
Caption: and established experimental data validates the methodology implemented in NOD (Table 1, Supplementary Table **S1**)  Supplementary Information 2

Paper: PMC8241987
